Paper: PMC9958713
Source: Rummagene, which extracts columns of genes from supplementary tables. Genes are given as human symbols even where the study used another organism, and not in the table's order.

Column: pharmaceuticals-16-00326.nxml--ATM-Loaded_SLNs_Formulation; pharmaceuticals-16-00326.nxml--Formulation_Code; pharmaceuticals-16-00326.nxml--ATM-Loaded_SLNs_Formulation_Code
Caption: As shown in **Table 9**  The composition of atomoxetine-loaded solid lipid nanoparticles (ATM-SLNs)Stearic Acid (mg/mL)F1F2F3F4F5F6F7F8F9F10F11F12F13F14F15F16
Genes (10): ATP5PF, F10, F11, F12, F2, F3, F5, F7, F8, F9
